Paper: PMC4829873
Gene lists read by software from the paper's tables and supplementary files (Rummagene). Names were converted to human gene symbols, whatever the organism studied; row order is not kept.

Column: srep24375.nxml--Gene_symbol
Caption: S5. Using the selected genes, qRT-PCR experiment was performed with 23 biologically replicated samples. **Table 1**  The significant genes from the four categories and their P-value from qRT-PCR experimentHNRNPLNOS3SPTSSBTOX4FAM166BRNPC3SECTM1SPESP1C25H16orf88KALRNPRIM2SLC4A1NLNPBX4PMCHRECQL5
Genes (15): CIMIP2B, RNPC3, PBX4, SECTM1, SLC4A1, KALRN, PMCH, NOS3, HNRNPL, TOX4, PRIM2, NLN, SPESP1, RECQL5, SPTSSB
